Paper: PMC11098747 (part 2 of 2)
Source: Rummagene, which extracts columns of genes from supplementary tables. Genes are given as human symbols even where the study used another organism, and not in the table's order.

Column: 41587_2023_1798_MOESM5_ESM.xlsx-Young_WT_Isograft_vs_Aged_WT_Is-Gene
Genes (438): MAP3K1, PLS3, RPS29, ETFB, ATP5F1E, SQSTM1, DLL3, PDE4D, CACNA1A, KIF1B, ENHO, RPL38, NKAIN3, APP, MSMO1, RO60, GPR17, TMEM59L, HNRNPM, RPS24, MDFI, RPL26, XRCC5, BCAS1, PTPRZ1, HSPA1A, ZFP36, ZNF428, RPL7, RPL27A, GPM6B, RPL13A, JPT1, CHRM3, PAK2, HOXB2, RPL30, CBR1, PCDHGB6, SOX9, EPB41L2, ERBB3, EIF4G2, SERTAD1, RPS10, FTL, BRD7, NES, S100A16, APOD, CALM2, EEF1D, CNTN1, SMC3, CCDC50, SMOC1, EEF2, PSAT1, CCDC85B, SOX4, JUN, TPI1, HTRA1, DDAH1, TPT1, TRIO, DSCAM, RPLP2, RPS28, TMSB4X, PRNP, C1QL2, PTMS, TNR, KMT2C, CKB, GPR82, CALR, RPL36A, MIF, HES5, IGFBP2, PDGFRA, TLE5, RPL6, RIMS2, DCX, RPS2, RPS23, VCAN, RPL9, MCTS1, DMD, DUSP1, RPS19, ZNF462, PSAP, DPYSL2, ARHGAP35, RAB9A, FAM133A, AP2B1, EMC10, PURA, TSPAN6, SCRN1, RPL37, RPL14, TF, TSC22D3, GATM, BTG2, KLHL23, TRAF4, APOE, RPL41, CASK, RBP1, RPL19, RPL35A, DCXR, FTH1, RPS14, EDIL3, SPARCL1, MT1E, ZBTB20, COL20A1, RPL4, SEMA6A, ZNF528, SET, EIF4G3, DEK, SSPN, GRB14, PLCB1, STXBP6, ARMCX6, FOS, PHF6, ASCL1, FBXO2, CD9, ATP1A1, VAMP2, YWHAE, RPS11, STAG2, IER2, WFDC1, SOX11, CLDN10, PRDX5, ALDOC, HNRNPA1, BHLHE41, RPL22, CD82, ROBO1, ZNF737, DIAPH1, PTGDS, SEMA3E, OFD1, DPPA4, NEU4, RPS27, COMT, TM7SF2, DOCK9, MMGT1, PCDHB2, RRBP1, POU3F3, RPL7A, JUNB, RACK1, EMP2, TUBA1B, MT3, RPL23A, FOSB, RPL28, SCG2, IGF2BP3, RPS21, LRP4, UQCRFS1, ECH1, CHCHD10, RPL32, EEF1B2, SETD5, RPS3A, PLAAT3, EEF1A2, RPS15, VIM, BRI3, RBBP7, ARHGAP6, MT2A, VWC2, FAM162A, MAP2, DNAJC8, PRKACB, CDH2, NUP42, RPS27A, MLLT11, AIG1, MT-CYB, RPS3, NPM1, EMID1, DHRS7, MMP16, PPP1R14A, COTL1, CBX5, TTC3, H4C3, RPL12, CTXN1, SOX2, RB1CC1, PCDHB10, TMSB15A, TMOD2, SAT1, PMP22, KIDINS220, FAM177A1, KCND2, RPL36, CAT, MAGEH1, LY6H, B2M, HLA-C, ZEB1, C2orf80, CD99L2, NUCLEOLIN, SPRY4, MORF4L2, ARL16, LAMP2, RPS4X, VWA1, S100A1, BMP7, RPS12, SELENOM, HNRNPA3, RPS9, RPL10A, PJA2, CDCA7L, TCEAL6, ANXA2R, RAB3IP, CPEB4, ARL4A, SEPTIN2, FUNDC1, RPL15, CRMP1, BZW2, FABP7, TSC22D1, RPS15A, EEF1A1, TSHZ2, MAP4K4, PCSK1N, WSCD1, LHFPL3, RTN1, OLFM2, CFDP1, DYNC1H1, SPTAN1, FARP1, CYCS, JUND, TCEAL7, PLLP, NLGN3, EMC2, PPP1R14B, SPTBN1, RPL23, CTNND2, CMYA5, HIP1R, ROCK1, CHCHD2, ZNF493, RPL11, ITGB8, COL9A3, RPL13, ANKRD11, ZNF506, LIMA1, TNK2, HSP90B1, RPLP1, UBQLN2, RPS8, BEX5, RPS5, USP24, KLRC2, RPL27, FIBIN, SYT1, GLUL, SOX5, TMEM106B, CDC42, RPLP0, PEPD, CCND2, LDOC1, RPS16, ZFP36L2, CCNI, TUBB, RPL35, CLU, RPGR, PPT1, RPRM, PENK, ANXA5, IGSF21, RBMX2, EGR1, FIP1L1, NTRK3, TOP1, PDE4DIP, PRKDC, DCLK2, RPL37A, SAT2, MFGE8, RPL29, PCDHB14, RPS6, CHAD, SQLE, GOLGA8B, OMG, RPL10, TM4SF1, GRID2, PEBP1, HBD, SLC9A7, MAP3K13, FAM89A, RARRES2, GLRX5, S100A6, RPSA, TMEM176B, RPL34, HSD17B12, TCEAL2, NCAN, ENAH, DDX21, ANKRD35, APCDD1, CEP170, RPL3, MPC2, DNAJC12, TMSB10, B3GAT2, SYNE2, ZNF680, HERC2, ATXN7L3B, PRRC2B, TMEM255A, KTN1, SOX21, TM9SF3, RPL5, RAMP1, GPM6A, CTSF, PMP2, BEX2, ZNF37A, SMS, STK17A, IMP3, CIRBP, RPS18, DNAJC15, LNX1, THBS2, MAMLD1, BRINP1, HADHB, HLA-B, HMX1, RPL18A, PEG10, HEY1, ARPP21, ATP1B2, HNRNPR, SERBP1, GRM7, GSTM3, ZNF714, MDH1, FERMT1, RPS13, PTPRN2, CUL4B, TOP2B, CHST11, KMT2A, OLFM1, TRIM24, RPL39, CAMK2N1, H3-3A, CYRIB

Column: 41587_2023_1798_MOESM5_ESM.xlsx-Young_WT_Isograft_vs_Young_WT_C-Gene
Genes (741): SOD1, SNRPF, SEC61G, NASP, OST4, RBP1, RPL41, TSC22D4, ERLEC1, ASH1L, H2AZ1, CALR, SEC62, NDUFA3, ARID1B, BTF3, MT-ND5, NDUFB8, GADD45B, RBM3, SCRG1, PHF6, DNAJB1, NDUFC1, HSP90B1, CCDC28B, EDF1, SHPRH, TMBIM6, G3BP1, AGO3, MRPL52, RPL13, MTPN, MACF1, MGST3, CFL2, ETV1, KANSL1, TCERG1, UBE3A, RAN, EIF3K, MYL12B, PSMA7, PDIA6, TCEA1, PTN, ATRX, RPL9, HDDC2, RPS4X, GSTP1, RAB10, ERH, RPL37A, ZMAT1, PNN, TRIO, RPLP2, GATAD1, RPL31, TMEM167A, MT-ND1, NDUFA12, FOS, TXNL4A, GOLM1, DNER, RABAC1, RPL35, NDUFS8, NDUFB3, RPL3, RALGAPA1, HSPA1A, PDCD5, DDHD1, COPS9, ATP5F1D, RPL39, RPL11, SEC11C, LUZP2, NDUFA13, FXYD6, USP24, CLTC, VDAC1, SUB1, EIF1AX, GOLGA8B, TBCA, ZNF638, DNAJA1, SMIM26, NME1, SNRPG, TOMM20, UBA52, KRTCAP2, ARGLU1, PRRX1, HSPB1, APOD, AURKAIP1, SRP14, ATP5MF, RGCC, AASS, ARLN, ARHGAP21, RPLP1, PPIB, REV3L, CNN3, TXN, GOLGA4, NDFIP1, NDUFA8, EIF4G3, ATP5MG, DPM3, CCDC88A, ENHO, SIK3, LY6H, TNR, TSC22D1, CHMP2A, TMEM14B, RPS15, AGAP1, GAPDH, IFI27L2, FAU, LUC7L, ZNF292, PCDHGA10, RBM5, C1QL2, TANC2, H2AC20, KRT10, SCAND1, HSPA1B, MRPL33, OLIG2, H3-3B, TCF4, SAP18, FSIP2, RPS27A, SULF2, SRP9, AHI1, SLC1A1, GABARAPL2, NDUFS5, SLC22A17, CALM1, PTMA, TLE5, OSTC, FBXW11, MRPL57, MAGEH1, BRWD1, COX6C, TOMM7, CISD2, NARS1, BNIP3, RPL13A, ZEB1, CCT5, TMEM147, APLP2, MT-CO1, DHRS7, ATRAID, ERGIC2, RPL7, TCEAL7, SSR2, ATP5MJ, MYO9B, TCEAL8, USP11, MAP1B, INTS6, DDX1, RPS5, CBX1, RPS23, HLA-B, MAP1LC3B, NSG2, ELAVL3, MZT2B, DAD1, COL20A1, ATP5MC2, TPT1, RPL10A, OLIG1, RPL23, ARHGEF11, SCG3, SELENOT, PCSK7, WDR45B, NTRK2, LRP6, PET100, RPS18, SGCB, PSMB2, TMEM9B, TMCO1, RPS15A, PNISR, FNBP4, SF3B5, ITM2C, STMN4, PABPN1, MARCKSL1, GPR37L1, JAG1, RPL15, NDUFB1, SLC6A1, JUND, ELOB, PARK7, PCDH15, TMEM59, SPCS2, PRPF38B, CD9, NPAS3, PHLDA1, LINGO1, RPS6, BLOC1S1, RPS19, RAB2A, HNRNPM, S100A16, NUP42, UQCR10, PRDX1, STAG2, CLSTN1, HBD, SNRNP70, ATXN7L3B, DDX17, CTNND2, ATP6V1G1, ASCL1, PLEKHH2, RPL26, COL9A3, SF1, ADGRB3, PFDN2, ATP5MC3, DDIT3, CPE, HSPA5, UBR5, TTYH1, RPL36, GNG3, RPL37, COPE, TMOD1, SRSF6, CIAO2B, NFE2L2, RPL18A, RPL7A, POGZ, TMEM50A, CREBZF, NDUFB10, NDUFC2, DST, H1-2, RPS11, METRN, EIF1, SLC25A5, UQCRB, SFPQ, EVL, AZIN1, TSPAN7, CHGB, NAV1, NKAIN4, TM9SF3, SELENOK, TRA2A, SKP1, BEX5, GON4L, CHD9, MT2A, PDIA3, CHORDC1, BAZ2B, NDUFA11, PSMB3, HES5, ADGRG1, ARPC3, DSTN, COX6B1, SNRPD1, SMC3, KDELR1, UBR3, IER2, RPL27, DNAJA2, PCDHB2, EEF1A1, MPZL1, PON2, RPL5, CADM4, ADGRB1, MICOS13, PRDX2, JUNB, GTF3C6, DDOST, SCARB2, TCEAL9, PTGES3, THY1, CLASP2, S100B, FAM171B, UPF3A, NDUFB4, SSB, HSPE1, SFSWAP, HSBP1, CREB5, PKIA, SCG5, GPX1, ARL4A, PCDHGB6, TIMM8B, MARK3, NLGN3, IGFBP2, LUC7L3, CD63, DCTN3, AP2S1, RPL18, GPM6B, RPL22, UQCR11, ATP6V0E1, SNX22, PAXBP1, FNIP1, PCSK1N, RPS27, SERPINB6, AFF4, CPLANE1, POLR2J, COX5B, SSR4, IL1RAP, ATP5MK, C1QL1, ASIC4, COMMD6, RPS26, HNRNPA2B1, EWSR1, EIF3J, CYP51A1, MICU1, TUBB2A, DYNLRB1, SRSF11, PPIA, SPG7, SPARCL1, PPT1, RPS27L, CANX, DHX36, GCSH, SCD5, BCHE, COPZ1, SYT11, LHFPL3, EMC7, RBM6, C11orf96, TMEM14C, RPL35A, GOLGA8A, CCDC47, HSPD1, TALDO1, CACNG7, TIMP2, ATP5IF1, NDUFB2, EEF1B2, CXADR, NES, ANKRD36C, PPA1, SF3B6, SEPTIN2, RPL8, ATP1B3, BMERB1, H1-4, RPL32, OAZ1, CALD1, RPL10, ATP5F1C, RPS13, FUS, TMSB10, XRCC5, HNRNPH1, SEC61B, RPS28, ARPC5, RPL28, TRIM33, RBX1, CDC50A, CIRBP, SNRPD2, C2orf80, SMG1, TOP1, ARF5, DPYSL2, RAB14, C18orf32, C19orf53, UBL5, MRFAP1, N4BP2L2, EIF1B, SPCS3, H4C3, CHD7, MT-CO3, DBI, FARP2, RPL36AL, RPL27A, CUTA, TSPAN3, RPS21, PRXL2A, FTL, CCDC85B, ITM2B, MICOS10, RSL24D1, SLIRP, PEBP1, PRELID1, DRAP1, VCAN, TBCB, KCNJ16, BASP1, OLFM2, DYNLL1, PIAS2, CLU, SERINC1, ATP6V0B, ATP1A1, SCN1A, ZNF37A, ATP5MC1, MT-ND4, ATP6V0E2, DNAJC8, RPL24, ARPP19, RPL19, PLCG2, PPP1R9A, CALM3, COX7B, GALR1, LENG8, MYL6, LRP1, PCDH9, RBM39, RPS3A, DDX39B, MYT1, RPS7, SETD5, PCDH10, BCAN, TM9SF2, RPS14, RPSA, CCDC14, ATP6V1F, RPS10, SET, FTH1, GPM6A, PSMB1, HSPA13, NFIA, COX7A2, ANKRD10, OGA, POLR2L, PHPT1, RWDD1, MBOAT2, SBDS, H3-3A, NICOL1, NDUFA5, YWHAB, NAA38, STMN1, ZNF428, SUGP2, OGT, TUBB2B, RAMP1, TRIM9, NACA, EID1, RPL38, COX6A1, CLTA, MT-CO2, SELENOS, NDUFB11, RPL30, FAM177A1, SSBP1, NKTR, PSMB7, LAMTOR4, CBX5, NDUFA1, ATP5PF, NDUFB7, COXFA4, PTPRZ1, NDUFAB1, UQCRQ, NDUFS4, VPS28, RPS3, UBE2G2, THRA, ARL6IP5, LAPTM4A, EPC1, SOX8, RTN3, POLR2K, MMGT1, SEM1, PCMTD2, CHCHD2, SOX4, C1QBP, S100A13, UBE2D3, PTMS, MPC1, PTTG1IP, BEX3, RPS12, CNTN1, SPCS1, HACD3, CFL1, GLRX5, MT-ND2, TARBP1, SERF2, SNX3, PRDX5, ANKRD44, HIF1A, TMEM160, MARCKS, SELENOW, FABP7, SMDT1, H4C5, RPS24, CACYBP, CST3, ATP5ME, POMP, TMEM258, MT-ATP6, ATP5F1E, CD81, ZFP36L2, ARID4B, PGRMC1, DYNC1I2, CHRM3, PEG10, RPL12, ACAP3, RPS2, BEX2, RPL23A, MTLN, RHOA, SNRPE, TMA7, DYNLT1, LDHB, CALCRL, RPL21, DYNC1LI2, RAB31, NEDD8, ATP1A2, HSPH1, RPS8, PTPRA, HINT1, SOX6, RHOB, MDM4, TTC14, MRPL51, ATP6AP2, NDUFS6, VBP1, COX7C, HSP90AA1, RPL29, PRDX4, MIF, RSRP1, MPC2, TCEAL3, KMT2E, SREK1, ATOX1, ERP29, RPL34, ZNF462, BEX1, SRI, RPS29, CLCN3, WSB1, TIMP4, SARAF, BRD2, FUNDC1, PFDN1, LAMTOR5, SLC25A6, RBM25, NENF, SRSF5, AP2B1, RPL14, TIA1, CCNL1, FIS1, BSG, PDGFRA, BRK1, HNRNPU, TSPAN6, YWHAE, RPL6, KANK1, CMTM5, PSMB6, MT-CYB, PSMA1, CSNK1E, BCLAF1, ABHD2, RAC1, MT-ND3, MAP4K4, ZFYVE16, COX8A, PJA2, PPDPF, TAOK3, RPS25, COL9A1, COL9A2, RNF7, COX4I1, MAP4K5, GPX4, NDUFB9, BPTF, BICD1, TMEM259, FMC1, ASAH1, SH3BGRL, OSBPL8, PSAP, MT3, RPS9, LAMA4, BTG2, ROMO1

Column: 41587_2023_1798_MOESM5_ESM.xlsx-Aged_WT_Isograft_vs_Aged_WT_Ctr-Gene
Genes (853): SOX21, FTH1, ZFP36L1, SMIM26, TIMP2, AP2B1, NBEA, ZEB1, UNC80, DOCK1, TALDO1, NRDC, SCAND1, FAM162A, RPS29, MT2A, BEX5, ANXA5, DOCK9, TSPOAP1, KRT10, LRP1B, RPS25, CALM2, ELOB, SAP18, NDUFB11, PCSK7, ATAD2B, CD63, OLFM2, RPL37A, GATM, ATP1A1, H1-4, SUMO2, CSPP1, BEX3, RPL30, GON4L, ZNF22, AP1S2, BIRC6, TMEM14B, CPLANE1, RGS12, TMEM258, NT5E, RPS4X, SCRG1, ATP5PO, PEG10, COPE, MRFAP1, DOCK10, RPL27A, CD9, SAMD4A, TMED10, P2RX7, C1orf122, MT-CYB, FBXO7, DNAJC1, GRID2, COL9A3, GADD45A, PPP2R3B, DBI, RPS27A, RGS11, HMGN2, MT-ND5, RAC1, CHORDC1, MAN2C1, RPL13, ATP5F1E, PPDPF, TAOK3, HNRNPU, BRI3, HSP90AB1, BRWD1, RPL9, EIF1B, CTNND2, MPC2, SYAP1, LUC7L3, CALM3, AGO3, RTRAF, EIF4G3, PPP1R14A, BTG3, RPL23, PTN, SELENOW, LY6H, SRSF6, SEC61G, CAPZB, PAIP2, SELENOF, RPS9, TENM1, TMCO1, SOX4, PCDHB2, ENHO, NKX2-2, EMC10, BTF3, ARPC5, ATP6AP2, PCDHGB6, SENP7, ASIC1, BTG2, DYNC1H1, MPDZ, OFD1, PCDH7, TUBB2B, GABARAPL2, GSTP1, SENP6, EDF1, ZKSCAN1, SUMO1, CXADR, ANKRD11, USP34, ANAPC11, APOE, RPL27, ASCL1, BRK1, HINT1, CCDC88A, C1QBP, RPS3A, PSMB6, RBM26, RPL21, DRAP1, S100A6, RAB2A, TOMM7, CSTB, GOLGA8B, HECTD4, RERE, RPL15, AKAP9, CEP290, PGRMC1, TTC3, EEF1B2, TRAF4, HES6, ARPP21, NDUFB1, OGT, SCN2A, CAMK2N1, PREX2, GTF3C6, ATP1A2, NENF, TMEM259, ACAP3, PPIA, HSPA1A, TARBP1, TCEAL8, PRP4K, NDUFA3, SRI, CMYA5, NFE2L2, GAPDH, AASS, HEY1, GOLGB1, ARL4C, NME3, CCDC14, ZFYVE16, ANKRD36C, PPP1R9A, CASK, COL9A1, PFDN2, RPL19, SFSWAP, VBP1, TMSB4X, POMP, PHF14, HSBP1, SON, PTMA, PTGES3, SF3B5, PTPRA, WSB1, ATP5IF1, IER2, SBDS, RPL26, NDUFB8, TUBA1A, C1QL2, BEX1, SLTM, RARRES2, PSMB1, ZNF638, ZNF207, CAMLG, CCDC50, GTF2I, UBC, SELENOP, SKP1, CSMD1, ARGLU1, TACC2, ARL6IP1, LUC7L, MORF4L2, ZNF518A, ST13, SPEN, ARHGEF4, NDUFB2, PTGDS, ADGRG1, SRGAP3, DPP10, SPATA6, KMT2B, RPL10, JMJD1C, PCMTD2, RPLP2, PCDH15, RPS18, TUT4, PRDX2, EGR3, SNRNP70, PPA1, RAB14, SPRY2, AKAP8L, GCSH, SMG1, ARL6IP5, FSIP2, NR4A1, BTG1, EPB41L2, HLA-C, KMT2A, NUCKS1, SRSF11, CHMP2A, UQCRQ, DDX39B, MRPS33, SRSF5, MTPN, ARL3, ANKRD10, MMP16, ATP6V1F, RPS21, MAP1LC3B, SLIRP, SCN9A, BCHE, SLC3A2, MAP3K4, MGST3, MPRIP, RPL13A, GRIA3, FGFR1, ATP5MC3, TIA1, GADD45GIP1, SNRPD1, COX6C, UBL5, KMT2E, TTC9B, TMEM167A, IGSF9B, NDUFS6, CHKA, SSR4, MCAM, ATF7IP, ARC, NPDC1, RPS7, RPS11, BRD2, PLCB1, DNM3, NCOR1, CIAO2B, NDUFS4, SCN1A, RPL31, HNRNPA2B1, YIF1A, SIPA1L2, PTK2, SIK3, COX6A1, DDX17, CD81, COX20, MT-CO3, SH3BGRL, C11orf96, SF3B6, CKB, HSPA5, EWSR1, PARK7, XYLT1, RPL35, PHLDB1, HES1, KAT6B, LAMTOR4, NDUFAB1, NFIA, SUB1, BDP1, GPM6A, RPS24, NDUFA5, KCNJ16, SHC2, SPPL2B, PET100, PCSK1N, CHCHD10, DST, NDUFA11, TOMM20, RABAC1, RPS19, PRDX1, RPS12, SRP14, EEF1A1, FCHSD2, MTA1, IGF2BP2, SLC1A3, EXOC7, TMA7, ADGRB3, GRB14, DUSP1, NDUFS5, CHD9, H4C3, MYL6, PCDH9, ASAH1, SPAG9, FGF12, YWHAH, ARPP19, NDUFB9, RPL7A, QTRT1, NKTR, SCG3, RPS6, RPS5, FMC1, FABP7, MPC1, RAN, ATP6V1G1, COL16A1, ANKRD28, DSTN, HSPA1B, OGA, FYN, DYNLL1, ANKRD26, ZFP36L2, UBR5, MRPL57, ATF3, CHD3, RPL38, TNRC6A, RPS14, LMO4, PCM1, SCG2, NDUFA13, TCEAL9, BEX4, CUTA, UBL3, BAZ2B, RHOT2, PLEKHH2, HBD, RNF144A, RAMP1, CST3, RPS27, EIF1, FXYD6, PPFIBP1, SNX22, SYNE1, EGR2, MARCKSL1, DCTN6, RBM25, PRRC2C, APOO, ATP5MG, BOD1L1, GRIA4, PENK, POMT1, PLCG2, CD47, EIF3K, ATXN7L3B, SUGP2, TRA2A, ATOX1, RPL18, NDUFB3, RPL10A, EIF1AX, FNBP4, SELENOK, COX6B1, PON2, MT-CO1, GRIA2, TIMM8B, BORCS7, TCF25, NTRK3, GPM6B, CDV3, SOX6, FIS1, UPF3A, RPS15A, NEDD8, IRF2BP2, NAA38, PHLDA1, RPS23, COX8A, CLDN10, COX5B, CYCS, BLOC1S1, ATP5MC1, RPL7, PABPN1, ZNF428, BCAS2, EID1, ZFP36, SPTAN1, SERF2, JUND, MAP1B, AKT2, ZEB2, ATP5MC2, TTC14, REV3L, H3-3B, HES5, NDUFC2, TNK2, PEAK1, ROMO1, RPL11, TMBIM6, C12orf57, SEM1, SETD5, ASH1L, DHRS7, RPL6, DNAJB1, TAF1D, ATP5PF, MYT1, KIF13A, U2SURP, CHD7, KMT2C, FUS, RPS13, NICOL1, HIP1R, RBX1, RPS2, RPL3, DDX46, RPS10, FAM181B, VCAN, NDUFB7, COL9A2, BCAS1, CREBZF, SPTBN1, MTSS2, KAT2A, SNRPG, FKBP3, PAXBP1, MDM4, COX4I1, C1QL1, COL6A1, MARK3, PDCD5, SNRPF, CSNK1E, CREM, VAMP2, GDI1, CWC15, SEC11C, CAPN2, USP24, COX7C, MT3, ATP5ME, YWHAE, VDAC1, CLTA, TPM1, IL1RAP, FTL, RTN3, DNM1, ATP5MF, UQCRFS1, CDC37, ATP6V0E1, PCDHGA10, ZNF462, S100A16, H2AZ1, RPS28, HIGD2A, VPS13C, KHDRBS3, LARS1, SERP2, CCDC59, NAV1, SLC44A1, TMEM176B, YWHAB, CIT, TTC17, PRRC2B, RAB8B, BEX2, NDUFA1, SREK1, RPL23A, SCN3A, NDUFB5, ERH, CIRBP, SLC25A5, LTBP3, DYNLRB1, SSBP1, RPL12, GADD45B, ACIN1, B2M, MALSU1, HERC1, ITM2B, ATP1B2, EMC2, PLPP3, GPSM2, ANKRD36, IER5L, DSCAM, UQCR10, SIRT2, AGAP1, ARL2BP, GOLGA8A, CLU, CTTNBP2, COXFA4, SRP9, DAD1, PXDN, RBM28, RPS3, ANK3, HSP90AA1, CCDC85B, ATP5F1C, ATP5F1D, UQCRB, SCOC, RSL24D1, RPL24, COL11A1, ITPR2, N4BP2L2, HOXB2, RPL22, OST4, SFPQ, NIN, DYNC1I2, PCNX1, ILF3, HTRA1, CCND1, AHI1, LAPTM4A, TCERG1, ACADVL, TNFAIP6, FARP2, CFL1, CAMSAP2, PCDH17, LAMTOR5, ATG2B, STMN4, PMP2, CLASP2, FOS, FOSB, EGR1, TPT1, MACF1, RPL18A, EMC7, RPL39, SRRM2, RPS8, STMN1, RPS27L, SCD5, RBM5, TM4SF1, JUN, MARCKS, DPYSL2, RPL36, ALDOC, KIF1B, SGIP1, RAP1GAP, NDUFB10, PKN2, VDAC2, H3-3A, RAB31, MT1E, TRIO, RBP1, EVL, PLEKHH1, COX5A, RALGAPA1, MT-ND4L, RPL35A, SHPRH, SF3B1, RPL8, NDUFC1, SOD1, SNRPE, ZNF706, HERC2, RPL41, PTPRZ1, SPARCL1, TCEAL6, SRSF10, RHEB, CSMD3, NDUFA2, FAM89A, UBA52, RPLP1, RPL32, LRRC4C, PNISR, ERBB3, ATRX, NDUFB6, PHIP, PKD1, MYO9B, TCEAL7, TSC22D1, SPCS1, PEBP1, SH3GLB2, NACA, LDHB, MT-ATP8, SRSF2, GHITM, RPS16, DDIT3, GPBP1, RPSA, COA3, SAPCD2, PCDH10, PDE4DIP, SPCS2, COPS9, RALGPS2, RPL29, RIMS2, DIAPH2, CALM1, RPS15, NSD2, RPL34, ADGRB1, PTPRD, LSM7, SEC61B, MAP4K5, CBX1, TNIK, RPL37, RPS26, JUNB, ARHGAP21, MED13L, CCNL2, B4GALNT4, NOL7, ATP6V0B, RBM6, ANKRD36B, EDIL3, NOVA1, LRRK2, POLR2K, SELENOM, HACD3, PNKD, AFDN, TMEM59, H2AC20, NPEPPS, GPR155, RPL5, HLA-A, H1-2, BPTF, ASB3, COMMD6, COL20A1, ZMAT1, POLR2L, COX7A2, RBM39, FAU, DYNC2I1, SELENOT, SOX5, MRPL33, MAGOH, SNX3, MYCBP2, GIPC1, PCBP4, ABHD2, ST3GAL6, H4C5, DMXL2, APLP2, NKAIN4, RGL2, GSTM3, TBCA, ATP5MJ, GPX4, SNRPB2, NAP1L3, MDK, SCAPER, COX7B, CHCHD2, RGCC, PSMB7, UQCRH, LENG8, RAB9A, TIAL1, ATP5PD, UQCR11, ZC3H7A, MTLN, RPL28, GOLGA4, ATP5MK, MAP4K4, SPG7, PCDHGC3, LNX1, NSD3, HNRNPH1, LRP6, NASP, NDUFB4, PHF20L1, HNRNPA3, S100B, PNN, MYL12B, RPL36AL, LSM3, TLE2

Column: 41587_2023_1798_MOESM10_ESM.xlsx-Fig2H-Gene
Genes (22): SLITRK2, MT3, LINGO1, GRIA4, HLA-C, PCDHGB6, DNAJB1, HLA-A, B2M, HBD, SPARCL1, CASK, SPARC, HSPA1B, IER2, LY6H, OLIG1, MIF, NEU4, CALM1, YWHAB, JUNB

Column: 41587_2023_1798_MOESM10_ESM.xlsx-Fig2I-Gene
Genes (104): RPL38, MRPL13, RPL27, RPL13, RPL35A, MRPL17, RPS25, MRPL52, RPLP0, RPS2, RPS23, RPL36A, MRPL43, MRPS35, MRPL15, RPL24, MRPL4, MRPL54, RPS10, RPL7A, RPL11, RPL35, RPL13A, RPS8, RPL32, MRPS26, MRPL50, RPS27L, RPL9, RPS27A, RPL7L1, RPS17, RPS4X, MRPS28, RPLP2, RPS14, RPL22, RPL39, MRPL11, RPL36, RPL22L1, RPS18, RPL8, MRPL16, RPS24, RPS3A, RPS19, RPL37, RPS15A, RPL10, RPS6, RPL17, MRPL36, MRPL41, RPL28, RPS11, RPL26, RPL3, RPL15, RPL41, RPS19BP1, RPL4, RPS3, MRPL40, RPL5, MRPL27, RPL23A, MRPS21, MRPL33, RPS26, RPL14, MRPS6, RPSA, RPS28, RPL21, MRPS11, MRPL12, RPS12, RPS21, RPL7, MRPL57, RPS7, RPS5, RPS15, RPS27, RPL37A, RPL30, MRPL32, MRPL9, RPS13, RPL19, MRPL19, RPLP1, RPS9, RPL36AL, RPS29, RPL18, RPS20, MRPS18A, RPL34, MRPL51, RPL18A, RPL6, RPL12

Column: 41587_2023_1798_MOESM12_ESM.xlsx-Fig4H-Gene
Genes (20): APOE, GRB14, CASK, FOS, ARPP21, CCND2, LY6H, HSPA1B, TMSB4X, PDGFRA, SPARCL1, FIBIN, JUN, RARRES2, PCDHGB6, BCAS1, DNAJB1, PMP2, MT3, SPRY4

Column: 41587_2023_1798_MOESM12_ESM.xlsx-Fig4I-Gene
Genes (82): RPL24, RPL37A, RPS25, RPS11, RPL7A, RPL14, RPS27, RPS26, RPL23, RPL7, RPL15, RPS6, RPS5, RPS16, RPL36, MRPL33, RPS28, RPL9, RPS3, RPS27L, RPS8, RPL13A, RPLP0, RPS15, RPSA, RPL32, RPS2, RPL35A, RPL39, RPS14, RPL37, MRPS33, RPS15A, RPL31, RPL19, RPLP1, RPL13, RPS12, RPS13, RPL35, RPS9, RPL28, RPS18, RPLP2, RPL6, RPL10, RPS4X, RPS23, RPL34, RPL3, RPS7, RPL18, RPL41, RPS27A, MRPL51, RPL18A, RPL26, RPS20, RPL27A, RPS24, RPL4, RPL22, RPL11, RPS19, RPL29, RPL10A, RPS29, RPS21, RPL8, MRPL57, RPL21, RPL5, RPL30, RPL36AL, RPL12, RPL38, RPS10, RPL23A, RPS3A, RPL36A, MRPL52, RPL27

Column: 41587_2023_1798_MOESM13_ESM.xlsx-Fig5C-TF; 41587_2023_1798_MOESM13_ESM.xlsx-Fig5E-TF
Genes (6): CTCF, CEBPZ, NFYB, E2F1, MYC, ETV4

Column: 41587_2023_1798_MOESM13_ESM.xlsx-Fig5F_nodeTable-Node_Name
Genes (51): TP53, RAN, LRRC8A, CEBPZ, LARP1, RPS5, YAP1, CD82, RPS19, BTBD17, RPSA, RPS14, MLXIPL, RPL18A, RPL27A, RPL12, RPL10, MYC, ENOPH1, RPL19, CTCF, YBX1, MRPL17, RPLP1, RPS8, E2F1, RPLP0, RPS15, RPL13A, RPS21, RACK1, RPS16, RPL6, RPL32, ETV4, RPS18, SLC35A5, RPS2, CCND1, RPS27, RPLP2, RPL14, MYCN, ACAT2, EIF2A, NFYB, DYNLT1, PRMT1, RPL23A, RICTOR, RPL28
